Paper: PMC9925531 (part 3 of 3)
Gene lists read by software from the paper's tables and supplementary files (Rummagene). Names were converted to human gene symbols, whatever the organism studied; row order is not kept.

Column: 401_2022_2526_MOESM7_ESM.xlsx-Wilcoxon_s_each_pair_passed_FDR-Protein
Caption: Supplementary file7 (XLSX 353 kb)
Genes (27): TMEM35A YWHAQ UQCRC2 AP2S1 SEPTIN7 COPS8 SIK3 SYN3 HIGD1A HNRNPA2B1 RTN1 CYRIB MAP2 GDAP1L1 YWHAZ BLVRB SYN2 GFAP STX1A NTRK2 RPL31 GOT1 RPS24 YWHAB CKMT1A IMPDH2 TF

Column: 401_2022_2526_MOESM7_ESM.xlsx-Wilcoxon_s_differential_express-Protein
Caption: Supplementary file7 (XLSX 353 kb)
Genes (30): PPFIA1 SYT7 SLC25A6 ATP5F1C ARFIP2 AP2B1 GFAP MDH2 SLC1A3 TOMM70 AP2S1 PICK1 ACTR2 FRRS1L SLC25A4 SLC25A5 CADM3 EXOC4 HOMER1 CSNK1E HIGD2A ENAH MT-CO2 RMDN3 AAK1 ATAD1 SAMM50 CNTN1 AP2A2 CADM2

Column: 401_2022_2526_MOESM2_ESM.xlsx-syngo_annotations_matching_user-your_genelist_input
Caption: Supplementary file2 (XLSX 13 kb)
Genes (715): ADAM22 NCAM1 ANO6 L1CAM TUBB SCAMP5 RPS19 SLC32A1 GPM6A HNRNPM COMT PRKCA ELAVL2 PRKAR1B LRRC7 AGRN HIP1 MYO5B RPL30 SLC1A2 PPP1R9A FBXO2 PTPRZ1 RAB6B STXBP3 NPTXR SEPTIN6 RPL10A SIRT2 AP2B1 RPL22 POR PPP2R1B SCRN1 VPS11 RAB8A DNM1 FKBP1A SLC6A17 MAPK1 WASF1 RAB7A SYN3 EEF1D GAP43 NUMB YES1 VPS33B STX7 NEFM VPS16 NLGN2 ARF6 PLXNA4 SH3GL2 DMD RPS3 DPYSL3 TNIK PTPN23 YWHAQ SYNE1 CNTNAP1 SNX1 RHOA SLC9A6 ROGDI BTBD8 SYNPO KCNMA1 RPL11 EIF4G1 EEF1A2 ATP6V0C AKR1A1 LAMP1 PFN1 GRIN1 MAP1LC3A ANXA5 RPS15 PTPRF CTSD ERC2 EIF2A RIMBP2 SHANK1 PRKCE FAM81A APP PHB2 RAB1A ARFGAP1 VDAC1 TPD52 ATP6V1D EHD1 GRIPAP1 GNAI2 CASK FXYD6 RPL15 RPL29 CORO1A PLCXD3 ARF4 RAB1B ADAM23 HK1 SHISA7 RPL7A EPN1 PPP1R9B CACNB2 SHANK2 CTNNB1 TSC2 GSK3B IGSF9B WASF3 ELAVL4 MAGI2 GRK2 RPL24 OLFM1 RAB18 SYN2 TSPAN7 DLGAP4 VAMP1 LIN7A NAPA VCPIP1 IQSEC3 AGAP3 RAB33B MARK2 STAT3 CNTN1 PSD PICK1 CDH13 ANKS1B ATAD1 AKAP12 TBC1D24 HSP90AA1 NECAP1 RPH3A SEPTIN8 SKP1 CAST SLC3A2 ATP6V1C1 QKI PRRT2 ATP6AP2 PLPPR4 PTK2 MADD SNAP91 MAPK3 EXOC3 DGKB NAPB PCBP1 RIMS2 SYNGR1 NBEA RPL34 RPS15A LGI1 DLGAP3 CDC42 PPP3CB RALBP1 SH3GL1 STX12 ALDOC PPP2CA ABR DLG1 ADGRL1 RPL17 GRIA4 PRKCD SNAP25 ATP6V1B2 ADAM10 PRKAR2A SLC8A1 ACTBL2 RPL36 TSC1 CDK5 RABEP1 ITPKA HNRNPU TNR PABPC1 RPS27 CAMKV VPS18 DLGAP2 APOE NCS1 C1QBP NECTIN1 STK38L HNRNPH1 ARF1 PTPRA CPLX2 ITGA2 TRIO UNC13A RPL21 EPHA4 RPL27 PCBP2 CTTN APPL2 RAB4B LAMB2 PHB1 PPFIA3 CACNA1E NCSTN F3 ROCK2 CADM3 FRRS1L LAMC1 RPL14 PRKCG INA RAB8B SCN1A HRAS BCAN ADCY1 SACM1L NRGN SEC22B APBB1 GABRB1 RPL18 SYNPR EIF2S1 CAMK4 CRTC1 BSN RPL26 EIF3B PFN2 RPS21 CAPZB NEFH RAC3 ATP6V0D1 SPTBN1 RPL10 SNX4 RPL5 ARL8B STXBP5L RAB3A RHEB RAB14 FLNA VPS35 EEF2 PRRT1 FGB DBNL ARFGEF2 RPS24 CACNA1A STX2 SNAP23 EIF3L KIF5C GRIN2B SLC6A11 SCAMP1 RPS5 ARHGEF2 KALRN PTPRD SYT3 RPS28 TUFM SYPL1 PLS3 AP1G1 RPL4 CSNK2B AP3D1 DNM1L LAMA5 C1QL3 PICALM EIF1AX RAB2A VPS29 CANX SEPTIN3 TRIM3 SNX9 ABI2 CRK TNC ADGRL3 GABRB2 ANXA1 RPL12 GNB5 DNAJC5 RAPGEF4 DLG2 EIF3A RAB27B VAC14 TPRG1L SNPH RAB10 PAK2 CAP2 RHOB DLG3 SRC IQSEC2 RPL13 CNKSR2 ITGB1 ELAVL1 GPC1 PAFAH1B1 SHANK3 NRXN1 SLC30A3 NRXN3 GABBR1 RDX CLTB CPNE6 FYN SYT1 MARCKS VAMP7 CUL3 RBMX NLGN3 RAC1 ARPC2 ITSN1 SPARCL1 SH3GLB2 VAT1 SNAP29 EIF6 NEFL EIF3F SYT11 ATP6V1H PAK3 PPP2R1A GRIA1 GAPDH SV2B SCN2A PPFIA1 MAPK10 RPS25 SORT1 SYT2 RAB35 DNM3 ATP8A1 NRXN2 VAMP2 RPS14 GRIA2 RPL35A TUBB2B SEPTIN5 SLC17A7 PRKAR2B NUMBL TMEM163 SH3GL3 PPP2R2A YWHAH STXBP1 SIPA1L1 STX1B BCR SYT7 NF1 SVOP SDCBP EIF4B RAB5B AP2M1 RPL38 NCKAP1 GABBR2 CABP1 CLTA ATP6V1G2 GRIA3 DGKE RAB3B CACNA1B ARHGAP44 WNK1 APPL1 ADD3 RALA RPS23 RIMS1 FGG YWHAG SYP LIN7C HNRNPA2B1 SYT5 RPL23 PPM1H ATP1A3 SGIP1 PACSIN1 VCP HCN1 PAK1 GLUD1 ATP6V1E1 PIN1 FARP1 RPL8 GABRA5 DIAPH1 APBA2 MPP2 DNAJB1 HNRNPA3 RAB5C PPFIA2 MARCKSL1 DNM2 RPSA PRKCB RPS3A MAP2 CYFIP1 PPA2 MYH10 PCLO SLC6A1 CACNA2D1 YWHAE RPS26 GABRG2 AGAP2 EZR KIF5A WDR7 ATP6V0A1 SYT12 RPS12 MAL2 EPS15 RPL35 GAD1 BCAS1 ACTC1 ABHD6 SPTBN2 SLC6A7 ADD2 PTPRN2 CTNND1 NAPG RPL13A STX4 EIF3E PPP1CC DPYSL2 EGLN1 VAPA DNAJC6 CRKL IQSEC1 ATP2B2 RANBP6 SRCIN1 ATP6AP1 RTN4 ICAM5 RAB4A BLTP1 PTK2B CTNND2 ATP2B3 CLU SYN1 HNRNPDL RAB11B DLG4 RPS9 YWHAZ SYNGAP1 NTRK3 RAP1B VPS45 PURA PIP5K1C RPS8 CADPS RPL19 CNN3 AMPH DGKQ PTPRT TANC2 EIF5 GIT1 CACNB4 CLSTN1 GABRA3 FLOT2 DBN1 GAD2 RPL6 ACTN2 HNRNPD NCAN ATP2B4 BAIAP2 GRM5 RPS20 PLXND1 TTYH1 HPCA RPL31 CAMK2B MYO6 PPP1CA ARPC5L FXR2 CADM1 PTPRS SLC16A1 SNX6 ACAN EIF4E RPL18A EIF2S3 VCAN HOMER1 RPS27A PRKACA NPTX1 CPEB3 RAP1A HNRNPF GUCY1B1 ACTN1 SLC2A3 CACNG2 RPS11 PRKAR1A RPLP2 ATP6V1G1 SLC8A2 CAPRIN1 RPS2 DGKI PPFIA4 FLOT1 ACTB STX1A BIN1 HNRNPL RGS7 GABRB3 KCNA2 CLTC PPP3R1 RGS7BP ATP6V1A HIP1R DOC2A RPL7 ASAP1 RPLP0 SLC16A7 CALB2 EXOC2 STXBP5 CASKIN1 LASP1 RPL3 ARHGDIA RPS10 PTEN SNCB SEPTIN11 MTOR RAB5A CTNNA2 CTBP1 RTN3 HNRNPH2 ARHGEF7 CYFIP2 SEPTIN7 RPS6 RPL23A CAMK1 CAMK2A AP2S1 EXOC4 PLXNC1 RAB11A USP46 FGA RPS13 SNCA EIF4G2 KCNAB2 ATG9A ABI1 ACTR3 SLK CLPTM1 SYNGR3 CNTN2 RAP2A CNTNAP2 SLC17A6 SFPQ ADD1 ATP2B1 CADPS2 WASL AKAP5 EPS15L1 HNRNPA1 RIMS3 GABRA1 EIF5A RPL32 MECP2 DYNLL2 MAP2K1 VAMP3 NRCAM RAB21 EIF3D HAPLN1 HTT GPHN EIF4A3 RPS18 EIF3I RPS4X GDI2 PPP3CA GRM3 SNX27 RPS17 MYO5A RPL28 RPL9 AAK1 RAB6A NGEF P2RX7 ITPR1 SV2A GRM2 HSPA8 RPL27A ACTG1 YBX1 RPS7 EPHB2 DMXL2 RTN4R SYNJ1 SPTAN1 NSF DLGAP1 RPS16 CACNB1 SPTB CFL1 GDI1 CDH10 EEA1 RAB3C NPTN CACNG8 DGKZ ARL6IP5 NTRK2 WFS1 HNRNPK ACTR2 OGT CAPS CDH2 EIF2S2 PLCB1

Column: 401_2022_2526_MOESM2_ESM.xlsx-syngo_annotations_matching_user-gene_hgnc_id; 401_2022_2526_MOESM2_ESM.xlsx-user_genelist_map_to_syngo_gene-gene_hgnc_id
Caption: Supplementary file2 (XLSX 13 kb)
Genes (709): HNRNPM SYNGR3 GNB5 RPL3 SLC1A2 SYN2 VPS45 HNRNPK SHANK2 DGKE BCAS1 ABI2 MAPK10 ITGA2 EXOC4 STX1B RPL7A GPHN PICALM CASKIN1 STX12 CTNND1 EIF2S1 LAMB2 ACTC1 SLC3A2 PLCB1 GRIPAP1 GABBR2 NSF EIF4B ATP6V0A1 PICK1 SEPTIN6 RAB10 HNRNPL RAB21 LGI1 EIF3B RAB7A MAPK3 RAC1 ERC2 GPM6A CDH13 EPHA4 CUL3 EHD1 CAP2 ATP6V1C1 SH3GLB2 GRID1 GRIA3 GAD1 PHB1 VAPA PTPN23 TUBB ALDOC PPP1CA CADM1 FBXO2 HTT EPS15L1 PPP2CA HNRNPDL AGAP2 SLC32A1 LASP1 GABRB3 GPC1 APPL1 DLG1 AKAP5 ATP6V1G1 SNCB EEA1 RPSA SYP MARK2 CACNA1B PRKAR2A DBNL RAB2A USP46 YWHAG KCNA4 CASK SVOP RPL10A HSP90AA1 DPYSL3 RPL32 EIF5 RAB5A RAB35 CFL1 SLC8A2 FARP1 COMT VPS18 RPL13 DPYSL2 DNAJC5 VAMP2 SHANK3 SLC17A6 RPL14 SNAP23 DLG4 DNM3 STX7 NUMB KIF5C CPEB3 NAPG SYN1 ANKS1B ARHGEF2 VCPIP1 NRXN2 RPS5 RAB1A RPL34 RAB8B NCAM1 MYO5B RPL9 EIF4G2 RPS18 ABR ARFGEF2 PPP3CA RTN3 CTSD VPS33B RIMS1 FGG PPP3R1 GABRA1 MAGI2 ADCY1 EIF1AX ARHGAP44 GRIA2 ABI1 CAMK2B RPL10 OLFM1 RDX EIF2S3 YES1 RPS26 YWHAZ BIN1 PSD PPP1CC DGKB SEPTIN5 LAMA5 CYFIP1 SCAMP1 EIF3F RAB3C ATP2B4 DMXL2 CADPS APBA2 AGAP3 PLS3 ATAD1 ITSN1 CDK5 RAB5C RPS3A GRM5 PPM1H OGT NRXN1 DLGAP1 CACNB4 SH3GL3 DLG2 RAB3B PRRT2 AAK1 LIN7C SNX6 EPN1 RPS14 SYNPR RAB11A RAP2A CDH2 MYH10 CSNK2B MADD TUFM EGLN1 VPS35 TNIK RAB14 ADAM22 CAPZB MTOR ADD2 PPP1R9B GABRA5 PTEN VPS16 NRCAM ATG9A PABPC1 CTBP1 SLC8A1 RPS16 CLTC RPS21 P2RX7 NECAP1 PIP5K1C ARHGDIA PPFIA4 SGIP1 ICAM5 RHOA STXBP5 MAP1LC3A WASF1 RHEB CNTNAP2 FYN SNX27 RPL11 PRKCB HNRNPA3 MAP2 SNCA PRKAR1B ARPC2 SLC30A3 FLNA HNRNPA2B1 TTYH1 RPS20 CNTNAP1 SPTBN2 EXOC2 ARFGAP1 RAB11B RPL12 BCR CLTB NTRK2 NGEF STX1A ADD1 APP CACNA2D1 ATP6AP2 FGA PTPRA VAMP7 PPFIA3 VAC14 BCAN CYFIP2 SYT12 RAB1B EPHB2 AP1G1 NF1 ANXA1 EIF6 LIN7A ATP6V0D1 CTNNB1 SLC6A17 IQSEC1 SDCBP SORT1 ATP6V1H MAL2 FXR2 NPTX1 PORCN ARF1 RBMX EIF3A SYT11 FGB MPP2 SLC6A1 RAPGEF4 RPS24 PTPRF RAC3 LAMP1 CLSTN1 HNRNPA1 TSC1 RPL26 SYNJ1 RAP1B GIT1 SH3GL2 SYT5 ARL6IP5 ATP6V1B2 ATP6V1D RPS7 ROCK2 SIPA1L1 PFN1 PRKAR1A NCAN AP3D1 PACSIN1 HNRNPU RPS9 ITPKA CPNE6 L1CAM HPCA RPS23 EEF1A2 NAPB ATP6V1E1 VDAC1 LAMC1 HNRNPH2 SNAP25 PCBP2 CNTN2 NCSTN RANBP6 CACNA1A ATP6V1G2 ASAP1 MARCKS DGKZ WASF3 PPP2R1A AMPH DGKQ EZR ACTN2 CAMK4 RPL29 FLOT2 SCN1A HOMER1 AP2M1 SNAP29 SLC16A1 ACTG1 ATP2B3 SV2B TSC2 ELAVL4 GABRB1 ATP6V0C UNC13A SLC6A11 RTN4 SNX9 PPP2R2A DOC2A HCN1 HIP1 KCNMA1 CLU CLTA PTK2 VCP SRCIN1 ADAM23 WDR7 HIP1R RPS10 NECTIN1 PRKCG HNRNPD BLTP1 RABEP1 RPL7 STAT3 VAMP1 MYO6 ITGB1 RPL5 RAB27B EEF2 RIMBP2 NAPA RPL36 PLXNC1 STX4 C1QBP DLGAP2 SYNPO GDI1 PTPRN2 RAB18 SYN3 RIMS2 VPS11 NTRK3 CACNB1 NPTXR INA RGS7BP TPRG1L RAB8A RPS25 GABBR1 RPL8 RTN4R AP2S1 CAMKV CAMK2A CAMK1 PRRT1 CACNA1E RPS27 TSPAN7 RAB6B VPS29 PRKAR2B MARCKSL1 RPL27A AGRN RALA LRRC7 MYO5A STK38L SPTB RPS6 RPS2 NRGN GRIA4 RPL38 SYNGAP1 KCNA2 CADM3 ACTB CDC42 CNN3 RPL31 TPD52 SPARCL1 RAB4A HNRNPF CAPRIN1 DNM2 SFPQ SPTBN1 ATP1A3 NEFM EIF5A GAPDH SYNE1 RPS13 NCKAP1 CDH10 RAB33B SEPTIN11 SH3GL1 BAIAP2 SPTAN1 C1QL3 CRKL KALRN EIF4G1 RAP1A HRAS SACM1L SYT3 TUBB2B GUCY1B1 STXBP3 NRXN3 MAPK1 RPL6 SYT7 TRIO RAB4B SEPTIN3 GAD2 RPL19 PAK3 TNR PRKCA BSN PTK2B DNAJB1 RPL21 GRIN2B RPS19 SNAP91 IQSEC3 RPS27A GRIN1 RPL18A CANX SYT1 NLGN2 RPL13A SYPL1 SHANK1 PTPRD FAM81A KIF5A RPL22 SLC9A6 ADGRL3 KCNAB2 PLPPR4 PURA GRIA1 DLGAP4 SLC6A7 MAP2K1 PTPRZ1 RPS11 RPS15 RPS4X SEC22B EIF4A3 DLG3 ABHD6 PRKACA ACTR3 HNRNPH1 EIF3E SYT2 SLC18A1 MECP2 PTPRS PPFIA2 CPLX2 WNK1 ATP2B2 ACAN NEFL SEPTIN8 IGSF9B VCAN PHB2 STXBP5L GAP43 NPTN SHISA7 PLCXD3 APLP2 SYNGR1 VAMP3 SIRT2 SCAMP5 IQSEC2 APOE RIMS3 TMEM163 RPLP2 ADGRL1 RPL17 PPP3CB DGKI PRKCD GRM2 SLC17A7 GRK2 RPS28 RPL24 ATP6V1A WFS1 YWHAE DBN1 DNAJC6 FKBP1A NUMBL PAK2 EPS15 ELAVL2 CRTC1 EIF2S2 YWHAH SLC2A3 EEF1D GRM3 PPFIA1 SLC16A7 STXBP1 RPS3 NEFH SRC TRIM3 RPL23 CNKSR2 ACTN1 GDI2 CACNG2 APBB1 RGS7 PFN2 RPS12 HSPA8 FLOT1 SCRN1 STX2 RPS17 ATP8A1 PPA2 FXYD6 YWHAQ ANO6 SKP1 DYNLL2 RAB6A GABRA3 RHOB RPLP0 QKI EIF3I CORO1A GABRB2 YBX1 ANXA5 ACTR2 CACNB2 CTNND2 RPH3A RAB3A ARF4 RPL30 TANC2 ARPC5L RPL35A ROGDI CACNG8 PAFAH1B1 AKR1A1 FRRS1L EIF3L CALB2 PIN1 CABP1 NLGN3 CTTN AP2B1 NCS1 DNM1 ARL8B EXOC3 AKAP12 RPL23A RPL18 CTNNA2 EIF4E EIF3D CLPTM1 RPL35 DNM1L RAB5B CRK SEPTIN7 PCLO ADAM10 ELAVL1 SNX1 GABRG2 SNX4 RPL4 PLXND1 PPP2R1B ARHGEF7 CADPS2 ITPR1 WASL PTPRT PCBP1 ADD3 RALBP1 ATP6AP1 PPP1R9A HAPLN1 RPS8 SV2A RPL27 NBEA GNAI2 RPS15A GSK3B TNC DMD CNTN1 ARF6 ACTBL2 DLGAP3 SCN2A PLXNA4 SNPH ATP2B1 PAK1 DIAPH1 RPL15 PRKCE TBC1D24 RPL28

Column: 401_2022_2526_MOESM2_ESM.xlsx-syngo_annotations_matching_user-gene_symbol; 401_2022_2526_MOESM2_ESM.xlsx-user_genelist_map_to_syngo_gene-gene_symbol
Caption: Supplementary file2 (XLSX 13 kb)
Genes (710): RAB33B ACTBL2 FKBP1A PLCXD3 CYFIP1 EPS15L1 SVOP PFN2 PRKAR2A PPP2R1B VAMP2 CAP2 APP CNKSR2 OGT ANXA1 SH3GL2 DLGAP4 HRAS EHD1 EZR RAC1 SLC17A6 DOC2A PHB1 EIF3B RPS6 VAMP1 PAK3 FGG NCSTN PTPRF GRIPAP1 RPL6 RPL7A CDH2 TPD52 HNRNPM HNRNPH1 DMXL2 DLG1 SLC18A1 RPS3A RPH3A AAK1 MYO5B CADPS ANO6 SNCA SNAP29 GNAI2 DNM2 PAK2 NUMB RHEB DLG2 HIP1R LASP1 CACNA1E NPTX1 RAP1A RPL28 AP1G1 PRKCA ARHGEF7 SNX27 DGKE RAPGEF4 PRKAR1B RAB6B CACNG2 ACTR3 RPL4 AGAP3 TBC1D24 SYNPR CABP1 CPNE6 EXOC4 SYNJ1 SH3GL3 APBB1 EIF4G1 FXR2 NECAP1 SHANK2 LAMB2 RAB8B HSPA8 SPARCL1 GIT1 HNRNPA1 GAD2 GRIN2B RAB21 PCBP2 SLC32A1 IGSF9B STX1A STXBP5L GABRB3 RABEP1 RPL19 CACNA1A RIMS3 RPL11 FGB RPL7 HNRNPA3 CFL1 EIF3D DGKI TNR MTOR SCN2A ATP2B4 ADGRL1 RTN3 ARF6 EIF3A HNRNPH2 FLOT1 SPTBN1 ABHD6 PRKAR1A RPL29 LIN7C EIF3F VDAC1 SLC8A2 SLC16A1 RDX SKP1 BSN FLOT2 GPM6A DLG4 RPS11 RPS3 CTNNB1 STX7 PRKACA ATP6V0C GABRA5 RAB4B ANXA5 ARHGAP44 RPL24 BCR VAPA SEC22B SH3GLB2 RPS5 EEF1D RTN4 TUBB SEPTIN11 GRK2 NPTN ARF4 VPS16 EIF6 CLTC EIF3L PRKAR2B CNTNAP1 RAB1A PABPC1 NGEF NCAN ADAM23 SV2B VPS29 ATP6V1C1 RPS19 TSC1 CRKL LGI1 PPA2 EIF1AX SYT2 CDC42 LRRC7 NEFM PRKCE ATP6V0A1 GPHN P2RX7 RPS15 MYO5A YWHAQ FXYD6 RAC3 SYPL1 SYT5 AKAP5 HCN1 SRC RPL3 HNRNPF DYNLL2 TANC2 NCKAP1 RPS10 RHOB RPS24 PLCB1 CADM3 SLC6A1 MAGI2 RAB6A PCLO ARHGDIA PPP3CA YWHAH GAD1 CASK CNTN2 GRIN1 PTPRZ1 RGS7 FARP1 RPL27A SNX1 FRRS1L RPS8 ACTN2 KCNA2 EGLN1 CAMK2B TRIM3 NBEA MECP2 GSK3B VPS18 PPP1CC DNAJC6 PORCN PPFIA3 AP2B1 PTPRT NRXN1 ATP6V1B2 EIF4E LAMA5 DMD RPS7 SLC8A1 CASKIN1 NRXN3 CTBP1 FLNA TNC AGRN MARCKSL1 TSC2 NCS1 CAMK2A RPLP0 NPTXR ITGB1 SEPTIN8 PLXNC1 GRM3 SFPQ ATP6V0D1 RAP2A RPS25 PRKCG STXBP5 GABRG2 PTK2 MARCKS GRM2 HNRNPDL RPSA PPFIA1 SYNGAP1 ACTR2 RPL32 IQSEC3 RAB18 BTBD8 RAB5B RBMX BLTP1 LAMC1 AKAP12 CTTN ADAM10 RAB7A CPLX2 GRIA4 ELAVL1 ANKS1B DGKZ PTEN PAK1 CNTNAP2 RAB10 RPL21 ELAVL2 PPP1R9B DPYSL3 NF1 SYNPO APOE RPS21 RPL30 SPTBN2 RAB4A DPYSL2 CAMK1 PPP3R1 ATP6V1D RAB14 ROGDI RAP1B VCAN ACTB SIPA1L1 HAPLN1 RPS16 SLC2A3 SNAP23 RALA SLC30A3 RPL36 SACM1L PPM1H TTYH1 DNM1L RPL10 APBA2 SYNE1 C1QL3 MAP2 KCNAB2 RPS13 ARFGEF2 RPLP2 SNX4 VCP MYO6 EEF2 STX12 VCPIP1 RAB11B ICAM5 VAMP3 NLGN2 SHANK3 RAB3A CACNB4 PTPN23 ATP6AP2 EEF1A2 RPL5 FAM81A ADD2 HNRNPA2B1 ATP2B1 GABRA3 RAB3B SLC6A7 KCNA4 HNRNPK NAPB FBXO2 CACNA2D1 GRM5 VPS45 RPS12 VPS33B TUFM GABRB2 NSF IQSEC2 RPS9 NAPG RPL9 PHB2 OLFM1 RPL13 ATG9A RPS28 VPS11 PRRT2 NAPA ATP6AP1 RPL38 WASL GABRB1 GNB5 PTPRS ATAD1 WASF3 RAB8A NTRK3 ABR CAMKV SYN2 GDI1 RPL10A CDH13 BCAS1 SORT1 DNAJC5 PLS3 CADM1 SNX9 MAP1LC3A SCRN1 PURA SYT7 RPL34 GPC1 ATP8A1 SDCBP EIF4A3 HNRNPD CTNND1 STX2 ABI2 AGAP2 CNN3 PLXND1 AP2S1 PLPPR4 TNIK CSNK2B ACTN1 EPS15 ACAN RAB2A PTPRA ASAP1 MAPK10 MAL2 DLGAP3 BCAN RPL14 QKI RIMS2 YBX1 ITPR1 NLGN3 ATP6V1G1 ARHGEF2 RPL35 NUMBL EEA1 DNM3 PICK1 RPL15 ATP1A3 EIF4G2 ELAVL4 SYNGR1 SYT3 RPL18 PPP2R2A SV2A CLTA PIN1 SCN1A VPS35 GAPDH PPP2R1A RPL8 SEPTIN7 RPS4X CNTN1 PIP5K1C MARK2 RAB3C APPL1 SNCB CPEB3 VAC14 FYN RTN4R STXBP1 CLPTM1 SH3GL1 TPRG1L RPL23 CAMK4 ROCK2 NRCAM ATP6V1G2 CAPZB EPHB2 ARL8B SNX6 HTT SPTAN1 CRK ARPC5L RHOA RPL35A EXOC2 BIN1 CANX KALRN CTNNA2 SHANK1 CACNB1 PTPRN2 SCAMP5 PRKCB RAB5C ADD1 RIMBP2 DLGAP1 RANBP6 TRIO CADPS2 GABBR1 TMEM163 RPL23A PPP3CB NRXN2 DGKB EIF3E KIF5A RAB1B AKR1A1 CACNA1B CLTB RPS20 RPS15A SYT12 EIF2S1 ATP6V1A SLC6A11 PICALM RPS2 YWHAG GABBR2 PPP1CA HOMER1 CAPRIN1 RAB11A EIF4B SEPTIN6 L1CAM DGKQ CDK5 HIP1 NEFL SYN1 MPP2 NTRK2 ARPC2 GDI2 RPS27 RGS7BP RPL31 SIRT2 USP46 GUCY1B1 WASF1 MAP2K1 ACTC1 SEPTIN3 DIAPH1 WNK1 MADD SLC9A6 SCAMP1 RALBP1 ITGA2 EIF3I SPTB RPL13A GRID1 TUBB2B RPS18 CACNG8 RPL18A NECTIN1 CTNND2 INA CLU KCNMA1 DBN1 SYT1 WDR7 AP2M1 HPCA ERC2 GRIA3 PPFIA4 NEFH HSP90AA1 STX4 PTK2B CLSTN1 CORO1A LIN7A CYFIP2 ACTG1 YWHAE YWHAZ RPL27 ADD3 GRIA1 SLC1A2 PACSIN1 HNRNPL EIF2S3 RPS26 ATP2B3 PLXNA4 RPL26 STX1B SHISA7 APLP2 PPP1R9A SLC16A7 CALB2 ITSN1 NRGN MAPK3 PPP2CA ARL6IP5 MAPK1 MYH10 ADCY1 RAB35 DNAJB1 ATP6V1E1 C1QBP EPN1 SLC17A7 LAMP1 RPS23 CTSD COMT PPFIA2 PAFAH1B1 AMPH FGA ARF1 GRIA2 ITPKA PFN1 RPS27A PSD SYT11 CDH10 DLGAP2 YES1 VAMP7 RAB27B RPS17 CUL3 STAT3 DNM1 SYN3 SEPTIN5 SYP SLC6A17 RPL17 ATP6V1H STK38L EXOC3 GAP43 SRCIN1 DBNL PRRT1 NCAM1 ALDOC TSPAN7 KIF5C EIF2S2 ATP2B2 RPS14 EPHA4 HNRNPU IQSEC1 ADAM22 PTPRD BAIAP2 CRTC1 UNC13A RIMS1 SLC3A2 SNPH WFS1 STXBP3 PCBP1 RAB5A AP3D1 RPL12 CACNB2 EIF5A ARFGAP1 SGIP1 SNAP91 PRKCD SNAP25 EIF5 RPL22 GABRA1 ADGRL3 DLG3 SYNGR3 ABI1

Column: 401_2022_2526_MOESM2_ESM.xlsx-Individual_enrich_p_values-GO_term_name
Caption: Supplementary file2 (XLSX 13 kb)
Genes (10): RPS29 RPS15 RPS25 RPS21 RPS5 RPS20 RPS27 RPS13 RPS28 RPS19

Column: 401_2022_2526_MOESM10_ESM.xlsx-Annotation-original_id
Caption: Supplementary file10 (XLSX 36 kb)
Genes (472): OPCML MTMR1 RUVBL1 CAMK1D OCRL RAB5C PITRM1 ACTR3B RAB3D PTGES2 NDUFV1 CAMK2A GABBR2 CRAT CYBRD1 NDUFB7 AKAP5 SLC16A7 RPL24 ATP6V1A NCEH1 HIBADH RAB12 CTSB TTC9 RYR2 HSPA9 RPL13 SSBP1 OSBPL2 SLC25A46 CSNK1E PCDH7 ENTPD3 WASF1 GABRB2 PLXND1 GPM6B SYNGAP1 SCAI PKP4 RAP2A C2CD2L ATAD3B LSS HNRNPD PPP2R5D RPL36 ATP6V1C1 NDUFB4 PGP ARHGEF7 KHSRP RAB37 NCAM2 THSD7A IGBP1 CNNM1 PRAF2 WFS1 PRKCE TMEM63B SLC25A20 GET4 ARFGAP1 CNN1 CHMP2A PPP1R9A ECSIT CIRBP CAMK2G GSK3B RHOT1 RAB39B SCAMP1 RABGAP1 SLC2A13 ATG9A CCDC127 BCAP29 SLC12A5 SFXN5 ATP2A2 NUDT9 LARS2 ALDOA CLTCL1 HRAS MTFR1L PCDH9 SYT1 PURA ATP8A2 PPP1R21 PTRH2 SDHA KGD4 SACM1L SYT5 ACOX3 CLYBL AARSD1 TMED7 RPL28 LAMP1 RPS5 RPL15 PCYOX1 RPL5 PITPNM2 PTPRT TBCC USP5 ARMC10 COX6B1 HIGD2A DYNLRB1 HIP1R GPR158 RAB8B PTPRF SUCLA2 GLG1 RPL27A GAP43 UQCRQ TP53I11 MTCH2 SCP2 LMO7 SYNJ2BP LAMP5 MAGI2 DDX1 MLEC MYL6B SLC4A4 CAMK2B CACNA1B MTCH1 COX7A2L RPL13A ADAM22 VAC14 PIK3R4 AMPD2 ABAT PTPRD TSLIG3B TMX3 PPP1R12C SUOX KIF3B ATXN10 SLC8A2 MT-ND1 CHCHD3 MPP2 PRDX3 NPTN SLC25A12 RAB27B RAB3C RPSA ACTN1 SCFD1 SLC30A9 ARHGAP26 RPL18 RPL12 XRCC5 CYC1 CNTNAP2 RPS15A NRXN3 TECPR1 L2HGDH FXR2 HNRNPF RAB4B PACSIN1 SV2A HIBCH SLC25A6 HECTD4 TPD52 CAPNS1 ATP6V0A1 LRRC7 SAMM50 OLFM3 NCSTN DHRS7 ITPR2 ICAM5 RAB22A FBXL16 SLC6A1 SCAMP5 DGKB VSNL1 RPL4 ECHS1 SLC25A4 RPL9 KCTD8 ACO2 SNX4 AIFM3 SRI GABRB3 EGLN1 DDX17 EIF2B4 ACACA CLPTM1 RAB5A RAB6B IDH3G NRXN2 ARFIP2 SLC1A4 IGSF9B RAB1B THNSL1 CAMK2D RAB3B LSAMP AMIGO1 SORL1 RGS12 NDUFC2 TMED10 PPP3CB MLF2 RGS17 SYP EXOC5 PMPCA SLC17A6 NPM1 SNAP29 PNPT1 TMED9 BKGD VPS45 FKBP1B RAB35 DMXL1 SFXN3 ABHD6 ANXA11 NOVA2 MICAL3 BASP1 DLG4 KHDRBS1 DHRS7B MARK1 SRCIN1 L1CAM ATP8A1 MT-CO2 PTPMT1 PARK7 AP2B1 ANKS1B PSMD12 PLD3 PTPRN2 SCN2A TUFM AP1B1 ILF3 KIF3C SPCS2 CAD EIF6 NEDD4L DLGAP1 SCN1A ANKMY2 CAMK4 ATP13A1 GNG3 RAB11A ACSL1 RPLP0 CACNG8 ARHGAP21 NDUFB8 SLC22A23 VCPIP1 PRKAR2B SLC8A1 TMEM43 SRP72 VDAC1 TMX2 BCAP31 CD99L2 SKIC3 SSB STX12 HNRNPH2 NRXN1 SLC25A24 ASPA RTN4RL2 RIMS1 RPL6 TTC7B RAB3GAP2 IAH1 DNAJC5 MTMR12 MYO5A AGPAT1 NDUFB6 RAB3A RPH3A PSMB5 EEF1G PITPNB GTPBP1 TAGLN3 CDC42EP4 STOML2 RAB6A RPS11 CKAP4 PSPC1 CNKSR2 RAB1A CSNK1G3 RAB11B RPS8 CAPN5 TAGLN COPB1 CSNK1D RAB10 AP1S1 CD59 RPS3A DNM1 FAM120A PCYOX1L RAB4A FAHD1 GABBR1 ABHD10 SHANK2 TMEM106B ATP1B1 GPM6A CRYZL1 SYNJ1 RAPGEF4 GAS7 EFR3A IQSEC2 RPL22 PDIA3 FMN2 TSC2 HNRNPH1 PDXP AP1G1 RPL17 PGD RAB30 LONP1 SCYL1 HNRNPH3 RAP2B RAB31 LRP1 BRSK2 HTRA2 PSMB4 GRM3 ERC2 TMEM163 MCCC2 KIAA1549L HECW2 GABRB1 M6PR RAB14 SLC9A1 REEP5 RPS12 PMPCB PSMB2 GPRIN1 DLST CAMKK2 SEC61A1 PRRT2 OGDHL SIPA1L1 NCAM1 CRTAC1 SLC41A3 PITPNM3 GDAP1 OGDH ETFA PSD3 SNX3 SNAP25 DPP10 GFRA2 HYCC2 NEGR1 EXOC8 RAP1B PPFIA2 BSG GBF1 DDB1 DAB2IP GNB1 PPA1 KCTD16 PEX11B NSF NGEF DNAJC19 CLSTN1 SNX17 LRPPRC RGS7 EPHA4 NIPSNAP1 PSIP1 KIAA1217 HSD17B4 TOMM20 SHANK1 ATP6V1D MT-ND4 PRKCSH GCA BSCL2 STS RPS18 BRAF PDHA1 WDR48 ITPKA C8orf82 CDC37 AIFM1 DMXL2 PITPNA ACSF3 SLC25A5 PPM1H HARS2 SLC1A2 PURB CAMK1 TIMM50 ACOT9 NPTXR PEX14 KCNAB2 RAB8A CHMP4B P4HB

Column: 401_2022_2526_MOESM8_ESM.xlsx-Annotation-original_id
Caption: Supplementary file8 (XLSX 50 kb)
Genes (24): YWHAQ GOT1 UQCRC2 YWHAZ TF RTN1 SYN2 NTRK2 IMPDH2 SYN3 HIGD1A GDAP1L1 SIK3 AP2S1 RPS24 BLVRB RPL31 MAP2 COPS8 STX1A HNRNPA2B1 GFAP YWHAB CKMT1A
